Source: Rummagene, which extracts columns of genes from supplementary tables. Genes are given as human symbols even where the study used another organism, and not in the table's order.

Genes (5): C2, C3, C4A, C5, C6
Column: ndt-18-465.nxml--Case
Caption: patients. However, such positive correlations were not significantly present in the other four vignettes (**Table 3**)  Percentage of Psychiatrists Who Would Initiate Medication Discontinuation by Different Responses to Question 10%C1C2C3C4C5C6

Paper: PMC8898187
